Paper: PMC7683056
Gene lists read by software from the paper's tables and supplementary files (Rummagene). Names were converted to human gene symbols, whatever the organism studied; row order is not kept.

Column: jad-78-jad200752-s006.xlsx-AD_meta-analysis-Gene_symbol
Caption: differentially expressed genes and plots showing expression patterns of each datasets are provided in **Supplementary Files 6**  Supplementary File 6  Click here for additional data file
Genes (204): CLDN15, ZMAT3, EIF3K, TNFRSF10B, NCDN, PTMA, POP4, IFI16, SAFB2, TAF13, CAB39L, TCEA2, OLA1, POMP, INPP5D, SLC36A1, ITPKB, RGS18, PITPNA, RREB1, ZNF652, PIP4K2B, HIPK3, MXRA7, PTPN3, CRMP1, NUCKS1, APLP2, ZFP36L1, CXCR4, RBPJ, KLHL17, TRAP1, LILRA5, FOXO1, OXR1, KTN1, IKBKB, HIP1, PARD3B, GNL3L, SRD5A1, NIPSNAP1, NDFIP1, LRRFIP2, IFIH1, PGPEP1, ITPR2, DOP1B, SLC41A3, PAWR, PRPF38B, SP1, MACF1, ACTB, ENTPD1, MIER1, MYT1L, NPHP3, ATG16L2, LRCH3, SRPK2, ELK4, MXI1, IKZF1, CST7, ZBTB10, PHEX, EGLN1, TAF3, C5orf24, RIN3, MBP, ACSS3, TRPM7, TMEM47, SETD3, PALLD, BAZ1A, WDR20, SMARCA4, WWTR1, IRF5, FOXJ1, EPB41L2, OSBPL6, SYK, PKIA, SMC1A, SNAPC5, CBX6, PDLIM5, MAP3K20, TCAP, NFIA, ZNF621, LPP, STON2, TTC7A, TCF3, SFXN3, COQ3, EHD3, TANK, PLEKHA4, SRRM2, DTNA, MED13, FOXP1, MAFF, IFNGR1, MAPKAPK2, HDAC7, ZNF618, MPHOSPH8, PLXDC2, PPIH, PLD3, TDRKH, SNTB2, PGF, SMC5, CHID1, CDIPT, GNB4, RPS6KA5, E2F2, TAB2, ITGB8, RUNX2, ARHGEF10, THOC2, IMMT, TLK2, BBX, VASP, SCIN, ABCG1, ANTXR2, LAMA4, TCIRG1, SPAG9, SMYD3, SYNGR1, NAPA, PRPF40A, RPP30, SMAD2, CP, SRGAP1, LDLR, PMAIP1, NIP7, BMP2K, HOXB7, ZNRD2, TCF19, TCF7L2, PIK3CG, TNFAIP8, SORBS1, VPS13C, CAPS, CLN8, PPP2R1A, BAGE4, ARID5A, RBM33, GFUS, RUNX3, BCL2, OSBPL11, ABCB1, PTPN11, EVI2B, CCT7, RABEP1, ATM, CSF3R, RHOQ, VEZF1, QKI, CFLAR, ATF7IP, SMN1, MEIS2, PYHIN1, PHF6, POFUT1, MBNL1, HIBCH, SNAP23, ENSA, FRYL, RAB27A, MDM4, SLC16A14, IDH3G, OCIAD1, PSMF1, ARID5B, LIFR, CHIC1, AR

Column: jad-78-jad200752-s006.xlsx-T2DM_meta-analysis-Gene_symbol
Caption: differentially expressed genes and plots showing expression patterns of each datasets are provided in **Supplementary Files 6**  Supplementary File 6  Click here for additional data file
Genes (137): MSRB3, TAOK1, SPP1, CD86, IFI16, SLC6A8, SOD2, TSPAN4, RAB3IP, MFSD12, SERPINB9, TAT, NANS, NT5E, HBEGF, PTPRF, RASAL2, TNFRSF10C, LAMA4, FFAR2, CD52, BICC1, COMT, DDX39A, STRN, CRISPLD2, CARD16, TMEM176B, IRAG1, THRA, MARCKS, TRADD, QTRT1, CSNK2A1, HMGN5, MCM4, PTEN, HEATR1, TAF8, ASAH1, PRELID1, PLEK, ARF6, FERMT3, PTRH2, CDKN1A, WIZ, RYK, FYN, NFYA, CASP4, R3HDM1, RGS3, GFPT2, HM13, ID2, MTRR, AGPAT2, DDX27, RNF6, GNAS, CYB561, SNRPD3, PGLYRP1, DDX3X, TRIM36, BRF1, GRK6, SELP, FYB1, VRK3, CYP1B1, FBLN1, SOX9, PES1, NRG1, PPP3CB, AIRIM, SRGN, NCF4, SYNJ2, TRAF7, MSTN, APP, FASTK, LY96, TREM2, PQBP1, TNFRSF12A, PEX1, RRS1, IL11, CAV2, RB1, TAF1D, CLPS, NUP62, PWP2, STEAP4, SNTB2, NUP58, CENPV, IL13RA2, HNF4A, MMP9, LHFPL2, NFATC2IP, FXYD5, DCN, MCTP1, CTSD, UBR3, MS4A4A, NNMT, ACLY, KCNH8, TPM4, TNFSF14, LMO3, CPD, HPS1, BRD4, PLEKHO2, SLC25A36, ALDOB, TUBB4B, CTSC, TIPRL, PID1, ACTN1, PHLDA1, HPSE, DIAPH2, L3HYPDH, DDX18, GM2A, GRM1

Column: jad-78-jad200752-s003.xlsx-Supplementary_File_3-Gene
Caption: SNPs. The full list of number of SNPs per each gene is provided in **Supplementary File 3**  Supplementary File 3  Click here for additional data file
Genes (189): H4C3, NICN1, USP4, COMT, PBX2, CX3CR1, CCR3, COBLL1, MYBPHL, MAPK8IP1, TGFB1, CHRNA5, HOXC5, ZBTB42, TCTA, MMP3, CAMK1, CRY2, CETP, ALOX5AP, CYP17A1, HMOX1, NR1H3, HFE, MPHOSPH9, KIF3A, VEGFA, CISD2, AGER, POLD1, ACP2, PLCG1, NKPD1, CCL7, ACE, IRS1, WNT16, LDLR, ZPR1, UMOD, APEX1, CAPN10, PON1, COG2, IL18, GHRL, APOB, SYPL2, FAM3C, TADA3, ABCA1, HYKK, CHRNA3, LPL, NLRP3, SORT1, NR1H2, KLHL23, TOMM40, SCARA3, ADAM19, CCL2, STYXL1, VDR, KCNQ1, IL6R, CLU, BUD13, PSMA4, CD36, PSMA5, EGFL8, PPT2, TOP1, LMNA, AGPAT1, FTO, APOA5, NDUFAF6, ARPC4, AHSG, PITPNM2, CYP46A1, H1-6, AGT, GCKR, EFCAB5, UBLCP1, IL1B, CFH, RHOA, MANBA, DRD3, LTA, PPP1R37, CALCOCO2, LIPA, APOC2, TOM1L2, CLPTM1, BORCS7, IFNL3, SREBF1, TBL2, WIPF3, TNF, MMP1, BCL7B, MLXIPL, IL10, ICAM1, PPARG, ABCG2, IDE, PTGS2, GSTP1, ANK1, APOE, LTB, NECTIN2, IL23R, CCDC33, OGG1, SRR, ESR2, SLC6A3, KCNT2, POR, PLEKHA1, PPARA, MCCD1, RNF5, IL6, CYP1A1, ANKK1, H2AC6, FNIP1, LEPR, ADIPOQ, NSRP1, PON3, CELSR2, BCAM, CST3, ENPP3, CCL11, NOS3, PRRT1, ZHX3, BCL3, BDNF, MYBPC3, AMT, BIN1, SLC22A3, DDB2, SLC9B1, PML, SLC6A4, DIO2, CCR2, APOC4, PON2, PSRC1, SORL1, MED23, IL4, TMEM91, GPX1, CST9, ICAM5, TP53, AKT1, LIPG, NCR3, RAPGEF6, ACSL6, TCF7L2, NFKBIL1, HLA-DRA, HMGCR, APOC1, EPHX2, CR1, ABCB1, ATP5MC1, MTHFR, MADD, UBE2D3
